Paper: PMC4790111 (part 1 of 2)
Gene lists read by software from the paper's tables and supplementary files (Rummagene). Names were converted to human gene symbols, whatever the organism studied; row order is not kept.

Column: NIHMS761377-supplement-2.xlsx-Genesets_Danis_et_al1_16-HSC_up
Caption: compared to 660 peaks (corresponding to 259 genes) in the Ezh2D/D Cdkn2a−/− NRASQ61K cells (**Table S1**)
Genes (349): GOLM2, SLCO4A1, GAB1, F2R, TTC8, NAP1L3, MPDZ, ADGRL2, TMEM40, MYB, E2F7, GSTA4, TRIP6, TUBB6, FNBP1L, SPP1, ERRFI1, HACD1, EID2, PRKG1, KLF12, AJUBA, VNN1, TMBIM1, TCEAL9, IGDCC4, GSPT2, GNAI1, PPP1R9A, ABCG2, IFITM2, DNAJC12, FZD6, CALML4, GJA1, PFN2, SHANK3, FLT3, ASAH2, MAFF, POGK, RAMP1, JAM2, BEX4, CLCA1, TCEAL1, PAFAH2, TACSTD2, VLDLR, CARD10, PDZK1IP1, CTSL, ZC3H12C, MEIS1, ROBO4, BCL11A, COL4A1, FRMD4A, TSPAN4, LUZP1, KANK2, ERG, OCRL, PYGL, STXBP4, SRC, SESTD1, LTBP3, CD81, DST, INHA, SPRED1, RAI14, CCL27, JDP2, TSPAN3, ALDH1A1, SNN, BEX3, MSRB3, GLIS2, PKP2, CADPS2, FGD5, GATA2, DMWD, PLS3, MYLK, SGCE, NCKAP1, PF4, SASH1, ACOX1, DOCK1, ANXA4, SMO, AMOT, TSPAN6, CTF1, MAP1LC3A, GCNT1, CSNK1E, CTDSPL, HOXA9, GNB4, GPRASP3, CTTN, GABARAPL1, ITM2A, MDFI, MPL, SDC1, ENG, CACNB2, EMP1, MYCT1, USP27X, USP53, UNC45B, GAS2L3, HEY1, RAD18, PPIC, CSRP2, USP2, ACVR1, ADAM9, GCNT2, KLF4, ENO2, GUCY1A1, TMEM98, ABI2, PDLIM5, SERPINF1, CLDN12, ATP2B4, ZNF467, MYO1D, ARHGEF11, HOXA10, NR4A1, NR4A2, IFITM1, SPRY2, MAN2A2, PRKAR2B, RGS1, GAB2, RUNX2, VEGFC, ETV3, BGN, NFIX, TTPA, NRXN1, IFITM3, NINJ1, CMTM7, CXXC5, EHD4, PWWP3B, HSPA1B, CTNND1, COL4A2, SMYD2, PARD3B, CD93, NUDT11, FZD3, NDN, TAL1, CAND2, PAK1, IFI44, CTTNBP2NL, DOCK7, SELENBP1, TGM2, JAG1, LMO2, RAB38, DCSTAMP, MMRN1, ADGRL4, PTPN21, PLSCR4, DUSP3, GSTM1, CEBPB, PBX1, ART4, CLU, RASL11B, PLCL1, NLGN2, SCAMP1, TLCD5, FOSB, TJP2, PRTN3, ARHGAP6, IFT122, PTGS1, IER3, ZCCHC3, TNFRSF13C, SLC18A2, GPRASP2, MEF2C, NEO1, ASB4, DTX3, RBPMS, CHRNB1, PDK4, BEX1, FKBP9, KLF9, NPL, MECOM, RNF24, CHAD, PI4K2B, PLA2G4A, ALDH7A1, MARVELD2, ARHGAP29, RHBDF1, PLAGL1, MARCKSL1, FOS, HDGFL3, ARMCX2, MMP2, RORA, PERP, GRB10, LONRF3, MYCN, CAV2, IL18, CREM, CRISPLD1, FSTL1, HOXB5, ANGPT1, KIT, TRIM16, ITSN1, SKI, SORD, PLCB4, FBP1, SLC35D1, ARHGAP21, FHL1, RHOBTB3, MED12L, LDHB, IRF6, STX3, FADS1, SLC2A10, SEPTIN8, CA2, HECTD2, MN1, ADGRG1, SCD5, DUSP6, ALG13, ESR1, PPA1, TAX1BP3, DMXL2, CAVIN2, BMPR2, LAPTM4B, VASN, FGFR3, TCEAL8, LBP, CTNNAL1, ABCA5, ARMCX3, HSD3B7, CCN1, SOCS2, JUN, DLC1, ALDH2, CRIM1, CBARP, HOOK1, TSLP, SCML2, PROCR, TRIB3, VEGFA, DNMT3B, CDKN1A, RHOB, COBLL1, VDR, AGO4, HMGN3, RSAD1, TRIM47, GKAP1, ARHGEF5, ALOX5AP, KLF10, FMNL2, MAP4K3, STAU2, RBP1, VWF, TLE2, SLC4A7, IGF1R, PAQR8, TWSG1, RAB11FIP5, SAMD12, FADS3, MAMDC2, RNF125, CD34, PKD2, SLC35D3, FZD7, CPQ, MYH10, RASSF8, EYA1, MPZL1, KLHL4, MUC13, DNAJC6, SLC22A3, LMNA, ABHD4, LARGE1, FSCN1, RNF217, OSBPL1A, TAMALIN, TSC22D1

Column: NIHMS761377-supplement-2.xlsx-Genesets_Danis_et_al1_16-Up_in_human_ETP-ALL
Caption: compared to 660 peaks (corresponding to 259 genes) in the Ezh2D/D Cdkn2a−/− NRASQ61K cells (**Table S1**)
Genes (455): ANKRD28, ELMO1, BNIP3, ID2, SMYD3, GBGT1, ENG, NYNRIN, LYN, PWWP2B, DLC1, BCL3, HSD17B11, SLC25A30, CTNND1, LILRA2, CD244, SLC9A7, CTSW, TPSAB1, MBOAT7, TNFRSF10B, SYK, CD33, CYTIP, GPSM1, ACTN4, MATK, SUOX, RAB27B, IDH1, MAP3K5, CDYL, EFHC2, IGLL1, CD74, CD44, SERTAD2, IRF2BP2, KLF3, CAT, PRAM1, DNMT3B, IFIT3, TMX4, LYL1, OLIG1, LMO4, IGFBP7, LFNG, FXYD5, ELK3, PXK, DOK3, IMPA2, ACCS, COL24A1, ITGA9, ZNF467, IFITM2, TRIB1, KANK2, SVOPL, SLC39A3, SLC15A4, PPM1F, DPEP2, HACD4, INSR, GAD1, ALS2, DYNLT5, PYCARD, ADGRG5, KIT, FLT3, PLCB1, CYB561, CDKN2A, LAPTM4A, CSF2RB, SIPA1, KLF10, HSH2D, LAPTM5, CRAMP1, MUC8, RAB27A, TSHZ3, ZNF618, CARD6, PDGFC, TNFSF13, PIM1, FOSL2, JUP, SCARB2, ADGRE2, SCAMP2, GSN, WDFY4, NCF4, CD93, KANK1, TFEC, RARA, ZEB2, RERE, LAT2, MPO, FAM43A, APLP2, SERPINB1, LZTS2, CCNA1, CD55, TBXAS1, CD34, WDR41, ANPEP, OGFRL1, PDE4B, IL1B, GALC, PSTPIP2, ELF4, LATS2, SMAD7, GAPT, TNS3, LPAR4, DENND3, ZDHHC14, PTGER2, CPA3, ATP8B4, RNF125, BHLHE40, DUSP10, RFFL, NFKBIZ, PRKAG2, SPART, MBP, ZCCHC14, TFPI, TNRC18, HLA-DMA, MOB3B, ARHGAP25, CXXC5, PDZD2, RNF130, SLC24A3, TC2N, TYROBP, CYTL1, MYO1F, NFIL3, RNASET2, LGALS1, LPCAT2, MYLIP, SETD6, CLEC5A, SPNS2, CIITA, RIPK2, RNF24, METRNL, PDZD8, NOG, TMT1A, PYGL, INPP5A, ARPC1B, ASAH1, HOPX, ETV6, IQGAP2, B3GNT5, ZYX, NLRP2, IL18, BST2, MN1, CTSA, PCK2, ITGA5, IL6R, S100Z, MAN1A1, ATP1B1, TNFSF4, HCST, PMAIP1, PHLPP1, PPBP, GBP4, CD69, ORAI3, MAML2, TMEM220, MEX3B, PTPN12, EAF2, IRF7, CD58, ITGAM, JDP2, ERLIN1, MEGF6, ACTA2, SAMSN1, SPARC, CCND2, RIN3, KLHL13, RNFT1, HEBP1, MEF2C, MYCN, ZMIZ1, IFNGR1, MLC1, SERPINB6, PTGS1, CREG1, INPP5D, RUNX2, GALNT11, GPR183, SLC12A7, LY86, UPP1, VAMP8, SLC15A2, SPNS3, HK2, LST1, TMEM64, TGFB1, SLC22A16, PTPRE, GCA, IL18R1, CALCOCO2, BTK, CALHM6, CDC42EP3, VSTM1, NFATC2, ERMP1, DOCK5, RXRA, RALGAPA2, RAB7B, SLC30A1, RAVER2, TSPAN13, SH3RF1, GNAI1, ASPH, NCOA7, IL1RAP, CEBPA, YPEL3, P2RX1, CLIP2, GPX1, MYO18B, GBP5, CACNA2D4, SGK3, PIK3AP1, CLEC2B, CCPG1, CXCL8, TRIM58, FNDC3B, DYNLT1, MCTP1, TSPAN32, PHTF1, CYBRD1, ANTXR2, GPR171, BAALC, FES, CISH, IRF5, ZNF185, PRR5L, LMO2, P2RY10, CD180, SMURF2, PMP22, SOD2, SPTLC2, EXT2, SPOPL, PLAGL1, NFE2, PDK1, NT5E, PLXND1, RGS18, TPP1, PPP3CA, CITED2, PLAC8, ZBTB46, CERS6, DAPP1, MANBA, ACSL1, RASSF1, STX3, ARRB1, STOM, WT1, RUNX3, TENT5A, SESN1, SLC31A2, MAML3, ITGA6, AUTS2, RAB8A, ATP10A, CYRIA, DUSP6, CNST, RASSF4, DNAJC6, FRY, SLC37A1, SUCNR1, HLX, ZNF608, QTGAL, TBK1, TAGAP, SLC39A11, SNTB1, HDAC9, CYSLTR1, PLXNC1, PLEK, MAST4, NABP1, ICAM4, TNFRSF1A, IGSF10, IL18RAP, ZFHX3, CRIM1, TP53INP1, HHEX, TRAK1, SUSD1, CTSS, GLIPR1, GAB3, GCNT1, FOS, SYTL2, STAP1, NLRP3, COQ2, ANKRD33B, GFI1B, APOBR, TIMP1, CMTM4, GNG7, ZBTB16, SPINK2, FCGR2A, AHR, TGFB1I1, GATM, DLL1, ADCY3, GALNT1, RASGEF1A, LRRC8C, DUSP3, SFMBT2, TST, ZSCAN12, DENND5A, NUDT7, AGTRAP, EMP1, DEPTOR, SMAD3, SWAP70, RNF144A, RGS1, MGLL, BCL2, SMARCA2, PRAG1, ST18, TNFSF13B, PECAM1, HPGDS, RPS6KC1, SHANK3, MFSD1, SLC17A9, PROM1, ITPRIP, DSE, LTB4R, RAB20, C1QTNF4, CUL1, KSR1, IL3RA, XYLT1, PPFIBP1, NPC2, SDK2, LHFPL2, LSP1, ANGPT1, NPR3, VCL, PLXNB2, PREX1, CD300LF, TEC, GRB10, MAP3K8, WDFY1, MAP7, STX7, DHRS3, ACY3, PHACTR1, ATG16L2, PLCG2, TGFBR1, IRS2, RASSF2, FCER1A, IRAK3, CYTH4, SORL1, GATA2, HAVCR2, KYNU

Column: NIHMS761377-supplement-2.xlsx-Genesets_Danis_et_al1_16-SUZ12_downregulated
Caption: compared to 660 peaks (corresponding to 259 genes) in the Ezh2D/D Cdkn2a−/− NRASQ61K cells (**Table S1**)
Genes (435): RBP7, CLMN, SGMS2, ME1, MAL2, FRMD3, PPARG, IRF4, DPP4, COBLL1, CDCA7, CAMK4, ERC2, UGT8, JPH1, KDR, TMEM255A, LYPD6B, ALDH1A3, SYCP1, PROM1, TMEM47, ERMP1, LGI2, NAV2, NEO1, VSIG1, HLA-DPA1, DOCK3, PROK2, ATRNL1, RNF157, EFEMP1, CAP2, EIF4E3, PHACTR1, RNF180, RELN, RRAGD, JAG1, RIMKLB, CABLES1, SLC6A17, APBB1IP, FLT1, LPAR3, SEMA6D, MATN3, PACS1, PLCL1, MARK1, ATP11A, E2F8, TSPAN2, MCOLN3, SCN9A, LPL, PLS1, SULF2, PDE3B, OGN, PDE8B, PHACTR2, PDE10A, ODAD2, CARMIL1, KCNE4, PCOLCE2, CSRNP3, FLT3, TEX15, HSPA4L, MYBL2, SLAIN1, SRGAP1, CXCL1, BEND4, IGFBP5, SYCP2L, PDE3A, DRC11, FABP4, IGFBP3, DSC2, ERG, HTR1D, RNF144B, CYTL1, SRRM2, LIN7A, STMN2, NMU, FAT1, TCF7L1, TC2N, ITPR1, MYCT1, LAMA1, FAM81A, SLC7A2, SYT16, LRFN5, ACADL, PNMA2, ADRB2, ZNF488, DSP, MFAP5, PARD3B, CA13, CHRDL1, ERO1B, KITLG, AGTR1, CYP24A1, THRB, MDM4, MAP7D2, LSAMP, ABCB1, CYYR1, NPY5R, EPAS1, TCF20, FLRT2, CACNA2D1, EFHD1, MFAP3L, LRRC15, ABCA5, MYO1D, PKP2, TES, FRMD4B, AHNAK2, ILDR2, TTC28, ALDH1A1, LCP1, EPB41L4B, STOX2, FBN2, FXYD6, DSG2, CEMIP, ZHX2, CPE, SHE, IFNE, PLCB4, TUBA4A, PTPN3, ZIC5, SMAD3, ADD2, JAM2, FLNC, TMEM108, CACHD1, DPYSL5, FAT3, KIF21A, BCL2, NOG, FAM184A, BCL2A1, PRKAA2, KIF1A, ADGRB3, CHMP4C, ESM1, PPP4R4, GAL, NELL2, KCNJ6, CNKSR2, PTGS2, KCNG3, SCML2, HGF, LECT2, NR5A2, MYO5C, TFAP2C, REEP1, EP400, SAMD5, MTSS1, ABI3BP, FMN2, TFPI2, RNF128, LHX2, EGFR, ABLIM1, BHMT2, ST6GALNAC3, COLGALT2, CHD7, PDE9A, AFF2, TRPA1, DLX5, STOM, BHLHE41, FNDC1, CTNND2, CCND2, NPY, KIT, HTR3A, CREB5, ZNF711, NEXMIF, CERS6, SLC16A14, MKX, TMEM132B, RBPMS, SEMA3D, LGR5, NUP62CL, ZNF185, ADGRL3, GALNT13, PLCB1, FST, PRKCH, CXCL8, FOXN3, MAP7, BCORL1, PCDH10, PCDHB3, TENM1, ABCC9, PPP1R13B, CUX1, MAGI3, TCEAL5, PARD6B, RPA4, ADAMTS3, POSTN, DDIT4L, IGF1R, MYB, TLCD4, SLC16A6, SYNE2, ELOVL2, BMP8B, EML5, FBLN5, SEPTIN3, GREM1, ZFHX4, SYTL4, SLC16A9, SNCAIP, MYO3A, MAK, CXCR4, MBNL3, LRAT, PAIP2B, NXPH2, NRG1, THY1, FZD3, ZNF586, LRRC8B, DCLK2, LAMP3, DAPK1, ADGRV1, PPP1R9A, KCNT2, AFDN, CRABP1, RBM14, KCNQ5, GNAL, DSC3, IQGAP2, RTN1, POU4F1, SCN8A, ADGRG6, GABBR2, EMILIN2, PHLDB2, FITM2, PLAC8L1, P2RY14, SDC2, SH3GL2, SPAG6, ELAPOR2, PAQR5, SNX10, NAALAD2, ANO4, ELOVL7, PHEX, MGAT4A, SYK, AMPH, EFNA5, SYDE2, HOMER2, TMEFF2, NSUN7, GFRA1, FGF9, GCNT7, EMP2, RBPMS2, CMIP, CCDC3, GPM6B, IKZF3, CA2, LUM, DRD1, RUNX1T1, PODXL, CHN2, LHB, CHRNA5, SH3BGRL2, CA8, PPP2R2C, SFMBT1, NIPAL4, USP2, NOS1, OSMR, CYP1B1, SLC9A2, NCKAP5, PAPSS2, ATP6V0A4, TSPAN13, ABCG2, ITM2A, TRPC6, SERTAD2, GRK3, TUBB2B, SLCO2A1, STRBP, GATM, SMOC2, GABRQ, ZDHHC23, MFSD6, EPHA5, GPC4, LONRF2, TENM2, EPB41L4A, LEF1, MCOLN2, EDIL3, CAMTA1, NRXN3, SFMBT2, ENPP2, SSBP2, RCAN3, AGTPBP1, SATB1, KIF5C, CHRNA3, RAB31, KRTAP10-5, RAVER2, PTPRB, NFIB, RBM11, QRFPR, P3H2, TBC1D30, GPR63, SLIT3, BMI1, SHISA3, STK32B, VLDLR, HOXD13, TBX4, PPFIA2, TRPC3, ZYG11A, FAM169A, HMCN1, BMPR1B, RPS6KA6, PLAAT1, ALPL, SEL1L3, SPP1, GRAMD1C, TRIM36, RBM24, SYNE1, JADE3, MDN1, ADAM23, PTPRD, MRAP2, USP44, SLC7A3, THBS4, CORO2B, KCNJ8, PEG10, WDR17, NPY1R, TCEAL2, JAKMIP2, HLF, EFNB3, ESRP1, ZBTB25, ASRGL1, PLXNA2, MEOX2, DKK1, BMP6, ST8SIA2, NCAM1, GFRA2, SVEP1

Column: NIHMS761377-supplement-2.xlsx-Genesets_Danis_et_al1_16-H3K27me3_DPvsDN1
Caption: compared to 660 peaks (corresponding to 259 genes) in the Ezh2D/D Cdkn2a−/− NRASQ61K cells (**Table S1**)
Genes (593): SEC31B, PCDH19, APP, ROR1, NKPD1, PRDM16, B3GALNT1, KLF5, FES, ABCA5, GABBR1, SSTR3, SELENON, CLCF1, MYO1D, NUAK1, COBLL1, DGKH, NAV1, TRIM3, HLF, SFMBT2, ENAH, SRC, CX3CL1, RASAL2, WDR54, ID1, B4GALNT4, NKD1, NTF4, GPR50, ALOX12, SND1, RHOBTB1, COXFA4L2, DUSP9, POGLUT3, ZSWIM6, HSPB1, DENND5A, NEFH, CD302, PRTN3, SLC16A14, SRXN1, TANC2, LOXL2, RHOB, GKAP1, MARK1, TPM2, CREB3L1, GRK3, GLI2, SHB, PHLPP1, CD109, MATN3, NHERF2, IL17D, ST3GAL2, RHPN2, GCHFR, IRF5, MAF, KCTD19, RYR2, PRKCE, CYB561, TMCC2, SNTB1, RGS22, F11R, CARMIL1, PCYOX1L, KIF1B, RTN4R, MAN1C1, FBXL15, SLC7A8, TSPAN4, PTPRK, CHAD, NR4A2, HES1, DTX1, CBX8, SASH1, LANCL3, SLC27A3, TBC1D1, PHF21B, TMEM44, YES1, TUBB6, GPC3, CDK14, SH3PXD2B, ST6GALNAC5, SSTR4, ETV4, ZCCHC3, CD40, ASAP1, NRARP, DMWD, MAPRE3, NTN3, PCDHGC3, PDGFA, CGREF1, DAAM1, ARHGEF10L, RCN3, B4GALT2, ADAM11, PPM1J, DOK7, LARGE2, SLC35D3, CSF1, DCBLD1, CYP46A1, KLF9, CNNM2, CARD10, PLXNA1, DOCK1, FOXJ1, PPP1R13L, HOXA7, SRGAP1, AFDN, CELF5, HOXD8, TMEM117, GOLM1, CDO1, PHLDB1, METTL1, CPEB2, PTGS1, KANK3, NID2, ADAP2, ALOX15, LFNG, AGO4, KIF6, SLC4A3, FGFR1, BMPR2, GADD45B, GBX2, FOXD2, RHOQ, HPDL, FHOD3, RTN2, IER5L, WDFY3, ICAM5, RBPMS, KCNK12, WFDC1, SUSD4, CCR10, KCNE3, UPP1, PBX3, AUTS2, GLI1, LRRK1, MMP28, ABHD5, SERPINH1, PARD6B, ADAM33, TMEM121B, B4GALT6, EBF1, CHD7, MYCN, PERP, KCTD12, SEMA3D, SVEP1, ALOX5, PLK2, RASD1, HOXB4, GATM, MN1, NECAB2, HSD17B1, TJP2, RNF150, MARCHF9, SORBS3, CMTM8, TRPM2, SMAD7, NHS, ESPN, SOX3, MEX3D, CAV2, GIPC3, HSPA2, TBC1D16, TRIM58, CBX1, SIX5, GNA14, RIN1, NECTIN2, METRNL, TBC1D2, LHFPL2, LYSMD2, MCTP1, PRKAG2, ANKRD6, NIPA1, RAMP2, TBKBP1, SNX24, SH3BGRL2, MPP2, CEBPA, TBC1D9, KCNE5, GLI3, HOXA9, TLE1, GALR3, ICOSLG, ABR, TRIO, LMO2, RUNX2, PRKAR2A, HEY1, ABLIM3, KIF13A, TSKU, TMEM51, RNF144B, AGAP1, SPRED3, BLVRB, CAV1, VIPR1, FZD6, DMXL2, HBEGF, CCDC40, TMEM25, PDE8A, ATOH8, PCOLCE2, DMPK, EFNA3, SCIN, AP3B2, SMAD6, SCN1B, FGF16, RAI14, MICAL2, S1PR3, B3GNT7, IRAK3, ADAM15, PTGER3, PCBP4, LYZL4, LSR, JAG2, LIN7B, GLIS3, CGNL1, TSHZ3, FSTL1, FZD9, SEMA4C, TMEM102, HMGA2, CDC14B, CXXC4, DSE, CRIM1, FMNL2, IRS4, FKBP9, CPE, SCRN1, MLF1, CECR2, LDLRAP1, KAZALD1, MARVELD1, LGR4, GPR45, CRACR2B, UST, CMKLR1, ZFP57, PPP1R3D, TEAD2, ITGA1, TNFAIP2, H1-0, GFPT2, STK39, CNIH3, CRIP2, SNTA1, CRB3, NCS1, GNAZ, PROX1, OPTC, STX3, ATP11A, PRELID3A, LAMA3, TACSTD2, NAB2, CERKL, SORCS2, MDFI, TNFRSF19, ABCA3, HES5, FEZF2, HEY2, GPR4, PLAUR, RYR1, PPP1R9A, ALS2CL, AMIGO1, TNFRSF25, TMIE, PLXNC1, BMP1, ZNF296, FOSL2, SOX30, KRT8, GOLGA8A, ST14, FLT3, ZBTB7B, LTBP1, ICA1, CDKN1A, CABLES1, FNDC3B, TBC1D12, JAG1, CHAC1, KCNJ11, IER3, CSPG5, FOS, FST, SP7, RAC3, VEGFC, PDIA5, HIC1, ENTPD3, GLS2, TMEM158, CDH2, GPC6, MFAP3L, SEZ6L2, TIMP3, WWC2, GRIK5, ASNS, SPRY4, TMEM37, PRKG1, SLC2A8, VWA1, SLC16A3, CACNB2, FBXW8, RBM24, CTBP2, CTSH, BCL3, PNPLA3, ZIC1, EVL, USP2, CKAP4, GSTM5, SAMHD1, CADM1, LMO1, PHKA1, RGS9BP, GULP1, SYN1, NCAM1, SLC6A9, DBN1, GSTO1, SLC18A2, CADM4, F3, RHOJ, LGALS3, WNT10B, NAT14, ANXA3, TTYH2, ACHE, KRT18, GPR150, LRIG3, IL6R, RCAN2, SIRPA, CTTNBP2NL, NR3C2, TYRO3, GAS2L1, HTRA3, TAL1, TAMALIN, RAB31, ECHDC2, TRIM47, ST6GALNAC6, FKBP1B, THBD, SAMD14, SLC22A4, TGFBI, ADORA2B, PHOSPHO1, SNPH, ADGRG6, ATF7IP2, GSPT2, DTX4, CTNNA1, GPM6B, HHEX, FKBP14, CCND1, BCL11A, CD63, P2RY2, DLL3, MYO15A, CYP2S1, PDGFC, RANBP17, CITED1, HCK, OLFML2B, BIN1, BHLHE40, AR, ATP2B3, VDR, GCAT, IGFBP7, B4GALNT2, FGF3, CABP1, RGS7BP, PAPLN, LRP11, COL1A1, PLEC, MECOM, DDIT4L, SHROOM3, CYP27A1, SCCPDH, LTBP3, CEBPD, GRAMD2B, CIDEB, SOCS2, IGFBP4, TGM2, RAPH1, SLC16A13, DCXR, CCND2, CSRP2, KCNK6, CFAP184, DOCK7, ITGB5, CD276, ELL2, FLT4, FADS3, NFIL3, MDK, MEIS1, DUSP3, MAPK13, TJP1, ASPNAT, SGSM1, PLVAP, ZNF423, CADM2, PDE1B, KLF4, CENPV, THBS3, SRCIN1, FRMD4B, AHNAK, SLC2A10, P2RX6, RHOBTB3, PRSS50, EGR2, CDX1, EMILIN2, GPC1, VWF, OTUB2, ALDH5A1, NFIC, SCT, RHOD, KCNJ8, FBXL2, RNF207, SLC4A8, GGN, GCNT2, OSBP2, CHST2, TMEM98, PDE2A, CPD, ATP7B, GHR, DNM1, ARHGEF28, EFNB3, MYCL, EID2, RARG, ZBTB16, STXBP6, ZFHX3, SPHK1, HOXA6, COL16A1, LYN, GPR85, ANKRD53, WIF1, SHISA2, NR2F6, CDS1, APLN, BCR, COL23A1, LPCAT2, MYO1B, PCDH7, GJC1, ADAMTSL4, WNK4, FOSL1, GRB10, SULF2, PTPRE, NFIX, NR1I4, RTN4RL1, DCBLD2, P2RX5, EPHA7, PCGF2

Column: NIHMS761377-supplement-2.xlsx-Genesets_Danis_et_al1_16-DN1vsDP_up
Caption: compared to 660 peaks (corresponding to 259 genes) in the Ezh2D/D Cdkn2a−/− NRASQ61K cells (**Table S1**)
Genes (404): ELANE, TRPA1, ESM1, CEBPE, UGT1A9, RHOBTB1, TBKBP1, GOLM1, CORO2A, ZBTB16, ITGAX, DTX4, IL12A, LMO2, TTYH2, CTBP2, NLRP10, TAL1, RARG, MPL, PIK3AP1, SMAD7, SAMHD1, KCNK12, GPC3, EMILIN2, CCL5, FZD9, VSIG2, COL4A2, SOCS2, TYROBP, FFAR2, TGFBI, KRT80, ERG, RHOBTB3, HP, IFITM2, IL18RAP, HMGA2, EBI3, ATP8B4, SLC67A1, IGFBP7, PLCG2, CD34, UGT1A5, FCGR2B, UGT1A1, CDKN1A, CCN1, GCNT1, SEMA3D, MYO1B, LRRC25, PERP, FCRL1, LTF, CSF3R, SNX9, TMEM119, HAAO, ANXA3, COL1A2, HGF, OLFML2B, RSPO2, SRXN1, RHOD, MPO, DSE, TREM1, TACSTD2, S1PR3, CTSG, IER3, CLEC4E, KCNE3, PDGFRB, NLRC4, METRNL, FES, TNNI1, RNF217, ADGRG5, CX3CL1, TMPRSS7, LILRB4, GGT5, FCER1G, PCDH7, CABLES1, STXBP6, B4GALT6, ITGA2B, COL3A1, MLKL, COL1A1, ARL11, TPM2, MYL9, IRF5, RUNX2, MCTP1, SCIN, SLC26A11, MYADM, MUC13, PTAFR, SPI1, C3, CALD1, LCN2, CAVIN1, PYGL, TSPAN33, PDIA5, PRTN3, PLSCR1, KIF17, CD160, BHLHE40, ZBTB7B, CSF1, IL1R2, MC5R, CLEC4D, RAB3IL1, CXCR3, SASH1, ZFYVE9, CXCR2, PROCR, CHST2, NRGN, BTK, TJP1, AFAP1L1, NAPSA, GATA2, IL1R1, COL6A3, COL4A1, RAI14, NECTIN1, MYCT1, FGL2, CD300A, PTGS1, MEF2C, LRRK1, EPM2A, ADGRL4, MDFI, MMP2, TRIM6, RNASE6, FASLG, ROBO1, OGFRL1, CFC1, ENAH, ATP6V0A1, IFITM1, CD7, AK1, CHAC1, SPECC1, RGS1, CXCL12, CD33, PTGER2, COL6A1, APPL2, CHN2, DKK3, SETBP1, LYN, CLU, LMO1, ANPEP, SPSB4, RHOB, COL6A2, BCL11A, PRELP, SVEP1, FLT3, TMEM98, SH3PXD2B, SLC35D3, CSF1R, LTB4R, NEURL3, GNAT2, CAVIN3, CCL7, ACOT11, GBX2, NCF1, ABCA4, BCL3, NUPR1, CRTAC1, MS4A3, NKG7, SIRPA, PLAC8, CPE, GUCY1A1, BGN, ARHGAP6, RND3, FGD2, CCL3, CDS1, IL20RA, CCDC102A, SYTL4, CISH, UNC93B1, KIT, LYPLAL1, HES1, SLC22A3, GZMB, FBN1, LPCAT2, PLEK, WIPI1, ROBO4, TIE1, RAB38, KRT7, FN1, RBPMS, LOX, TRIM55, CLCF1, S100A5, TMEM40, SLC16A7, RGS18, ENTPD1, RGS8, IGF2, ACSBG1, LTBR, GAB2, GCSAM, ITGB5, TFEC, P2RY13, IL15, NFE2, COL5A1, TRPM2, HCK, PTX3, GFI1B, ASNS, MICALL2, SHISA2, SCCPDH, TBXAS1, ADAM15, COX4I2, DOCK7, RTN4R, HNF4A, ALOX5AP, AOAH, CPT1B, DDX3Y, GALR3, SLC24A3, S100A8, FGF3, RBFOX2, NCF4, COPZ2, PPARG, CCDC80, BTNL9, CACNB2, WDFY3, S100A4, RAB17, GCHFR, LIF, CYP1B1, RGS7BP, CD180, THBD, BPIFC, RNASE4, B4GALNT4, NDN, DNMT3B, MYL4, DUSP3, CD63, LBP, AMOTL2, FSTL1, TTPA, IFITM3, HHEX, NID2, SEPTIN3, RAB31, MAPK13, SPARC, FUT7, GAS7, SMAD6, TRIM58, EHD2, ARSB, CCN5, SERPINH1, CPA3, NES, NCF2, FAT1, TBC1D2, NKX2-3, BCL2L14, PLAUR, GAS1, BICC1, BEX4, CD244, B3GNT7, SPP1, TMEM53, HOXA9, S100A9, MMP28, LIN28B, ZEB2, IGF2BP1, GNA15, CEBPA, GAS6, KDM5D, AQP9, SPIRE1, ADAMDEC1, HBEGF, DCXR, RNF150, SNRPN, PTGER3, GJB3, KHDC1, UPP1, LYL1, CTSF, AQP1, IGFBP4, MMRN1, PLAU, DUSP18, HAVCR2, DNASE2, ITGA1, MGST1, KLRD1, VANGL1, ARHGAP28, APOBR, ANXA1, KCTD14, ADGRG3, PAX2, COL5A2, UST, P2RY2, CCL2, CLDN2, FZD8, IL31RA, UGT1A10, GCAT, THBS1, LMTK1, CELA1, MEIS1, CD300LB, APBA2, CD300LF, TNNI2, SNAI2, CLNK, SNX7, IL18, NID1, POLL, CST7, CD93, GPR141, SGSM1
